Gene lists read by software from the paper's tables and supplementary files (Rummagene). Names were converted to human gene symbols, whatever the organism studied; row order is not kept.

Genes (11): CLRN3, KRT6A, CLMB, CLDN18, KRT5, ITGA3, GPR87, ANXA10, GATA6, BCAR3, DDC
Column: IJC-157-760-s001.pdf-0-Target

Paper: PMC12178096
